Paper: PMC8232520
Source: Rummagene, which extracts columns of genes from supplementary tables. Genes are given as human symbols even where the study used another organism, and not in the table's order.

Column: v1.xml-TABLE_1-Gene
Genes (21): ADCY1, CCDC50, DCDC2, ELMOD3, EPS8, EPS8L2, ESRRB, GAB1, GIPC3, GRAP, HGF, IFNLR1, ILDR1, KITLG, LRP5, MET, NLRP3, PDE1C, PTPRQ, ROR1, S1PR2

Column: v1.xml-TABLE_1-Locus
Genes (14): ADCY1, CCDC50, DCDC2, ELMOD3, EPS8L2, GRAP, HGF, ILDR1, KITLG, MET, NLRP3, PDE1C, PTPRQ, S1PR2

Column: v1.xml-TABLE_2-Gene
Genes (50): ACVR1, ADGRV1, BMP2, BMP4, BMP7, BRAF, DVL1, DVL3, EDN3, EDNRA, EDNRB, ESRRG, FGF10, FGF3, FGFR1, FGFR2, FGFR3, GDF6, GNAI3, GPRASP2, GPSM2, IGF1, IGF1R, JAG1, KIT, KITLG, LRP2, LRP4, LRP5, MAP3K7, MET, NDP, NLRP3, NOG, NOTCH2, NOTCH3, NSD1, PTPN11, RAF1, ROBO1, SEMA3E, SLITRK6, SMAD4, TBL1X, TBL1XR1, TBL1Y, TGFB1, THRB, TNFRSF11A, TNFRSF11B
